Paper: PMC5763548
Gene lists read by software from the paper's tables and supplementary files (Rummagene). Names were converted to human gene symbols, whatever the organism studied; row order is not kept.

Column: 12883_2017_1010_MOESM3_ESM.xlsx-Sheet1-Gene_Name
Caption: After initially collecting **3**  The classification of AD-associated genes and AD-non associated genes. C1-AD: probable pathogenic genes; C2-AD: high confidence genes; C3-AD: related genes; C4-AD: possibly associated genes; C5-AD: AD-non associated genes. (XLSX 19 kb)
Genes (334): VDR, PTK2B, PIN1, KCNJ6, IL6, TET1, NOS1, IREB2, CDK5R1, PPP1R3A, HSPA5, TARDBP, CDK5, COX10, NPC1, APOA5, CARD8, CSK, PRNP, CTSS, IL18, ZCWPW1, APBB2, CAV1, NCSTN, MMP3, MC2R, MTHFR, VLDLR, RIN3, CALHM1, HPCAL1, TRAK2, LRRK2, CLU, CHRNA7, NGB, FGF1, LCK, HMGCR, OGG1, IDE, LRRTM3, CAND1, KLC1, EIF2AK2, NAT2, CD33, CBS, CDK1, BCHE, APBB1, SEL1L, MCM3AP, RXRA, PSEN1, POU2F1, PLAT, C4A, ABCG1, MARK4, SOAT1, TMEM132C, SORCS1, BLOC1S3, LIPA, PARP1, APOE, MPO, FERMT2, ENTPD7, FCER1G, MEFV, CD36, ALDH2, TTR, SIGMAR1, MEF2C, APOA4, CCR2, SYN3, PPARA, CST3, BLMH, APBA1, ABCA1, MS4A4E, OTC, MTR, AHSG, ADAM10, MINDY1, IL1B, CYP46A1, TRAF2, PPP2R2B, CH25H, DAPK1, EXOC3L2, INPP5D, NOS3, ATF7, TFCP2, CFH, ATP6V0A4, BCAM, PCGF5, ACAN, NCAM2, MS4A6A, LRP6, HSD11B1, MICA, EPC2, GBP2, MYH8, CTNNA3, DGKB, CRP, APOC2, PGBD1, ARL5B, GAB2, IGF1, NME8, GSK3B, MTHFD1L, APOC1, IL10, GSTM3, C4B, UCHL1, HMGCS2, OLR1, CR1, ALOX5, F13A1, PLAU, ACE, LRP1, TP53, FDPS, ANK3, TAPBPL, ATXN1, CHRFAM7A, NXPH1, SERPINE1, PNP, PON2, HLA-DRB1, DNMBP, TAP2, TREM2, ESR1, ACAD8, CDKN2A, SREBF1, MAGI2, BACE1, TMPRSS15, ABCA7, CHAT, SLC6A4, PTGS2, MYH13, GSTM1, UBD, ICAM1, VCP, UBE2I, CTSD, CECR2, APOD, MEF2A, CCL2, NTRK2, LIPC, A2M, EBF3, DSC1, APH1A, EPHA1, STH, PSEN2, CACNB2, SNCA, DNM2, NEDD9, LPL, TRPC4AP, COMT, DDX39B, PRUNE2, ABCA2, SERPINF2, SOD2, SORCS2, TOMM40, PON1, HHEX, MS4A4A, BCR, ADAM9, LMNA, EFNA5, NTRK1, DLD, ZNF292, IL1A, CCDC134, ALDH18A1, COL25A1, CHRNA3, HFE, APH1B, TFAM, CD2AP, KANSL2, CHRNB2, AR, ABCC2, GAPDH, HLA-DRB5, ALB, ADRB2, APP, CASS4, DOP1B, CELF2, COL11A1, CETP, APOA1, HBG2, S100B, GALP, ECE1, NCAPD2, TNK1, PICALM, ARID5B, HTR6, CHD4, CHRNA4, CLPTM1, GOLM1, HSPG2, KIF18B, GRN, DKK1, GAPDHS, PPARG, GRIN2B, PCDH11X, GSTO2, BDNF, GSTP1, DSG2, RUNX1, EPHA4, RGS6, DYRK1A, RELN, ARSB, ADAM12, TF, SERPINA1, MME, BACE2, IL1RN, TGFB1, WWC1, RFC1, VEGFA, MMP1, GNA11, LPAR5, AGER, EVA1C, CCL3, PON3, SEPTIN3, TNF, GLOD4, DNAJC28, AGPAT1, UBQLN1, PIK3R1, GNB3, TP63, HTRA1, DPYS, SLC24A4, MAPK8IP1, NQO1, LRP8, LRP2, POMT1, IL33, PCED1B, SOS2, LRPAP1, GSTO1, NPC2, SST, CELF1, PPM1H, PNMT, KLF5, SAMSN1, CCNT1, MAOA, FAS, SGPL1, GSTT1, ESR2, BIN1, MAPT, PRND, LDLR, TMEM63C, SORL1, LRAT, COX15, AGT, WHRN, DLST, DHCR24, NR1H2, LHCGR, PCK1, GRIN3A, CYP19A1, TLR4

Column: 12883_2017_1010_MOESM2_ESM.xlsx-Sheet1-Gene
Caption: After initially collecting 335 AD-associated genes [Additional file **2**]  335 AD-associated genes. The datasets collected from public Alzheimer’s disease databases (AlzGene) and the publications treating upon AD. (XLSX 14 kb)
Genes (333): ABCA7, OTC, MAPK8IP1, BLMH, CELF2, ACAN, LMNA, POU2F1, LDLR, TAPBPL, ALDH2, DGKB, PPM1H, GSK3B, DNMBP, ICAM1, KANSL2, LRP1, PNP, RELN, RXRA, MICA, WHRN, ABCC2, PIN1, PPP2R2B, DYRK1A, LRAT, TLR4, CTNNA3, LHCGR, A2M, TMEM132C, DLST, LIPA, CST3, NGB, SNCA, COX15, ENTPD7, SERPINF2, COL11A1, COX10, DOP1B, GSTP1, IREB2, GSTM1, HHEX, CHRNA4, ESR1, CCR2, LRRK2, MCM3AP, FCER1G, CHRNA7, CHD4, TFAM, MEF2C, CD2AP, MME, SERPINE1, NOS3, LRP2, BACE2, UBD, CLU, CD36, HSPG2, AHSG, NOS1, MYH8, MS4A4A, MMP1, ECE1, CELF1, GSTO2, APH1A, IDE, CH25H, KLC1, TMPRSS15, KCNJ6, PRUNE2, ALB, TNK1, KLF5, IL33, ABCA1, GNB3, TGFB1, CTSD, IL6, TMEM63C, GSTO1, CAND1, TNF, BLOC1S3, IL1RN, MPO, HSD11B1, SOS2, FGF1, TREM2, NTRK1, PSEN1, BIN1, DKK1, MINDY1, PTGS2, COL25A1, UBQLN1, BCAM, S100B, ARID5B, PPARA, EPC2, MEF2A, ADRB2, CLPTM1, AGER, GALP, CHAT, OGG1, MS4A6A, TET1, APOD, FAS, CDK1, GSTT1, COMT, PSEN2, HTR6, CHRNA3, UCHL1, CCL3, NXPH1, PON3, F13A1, SGPL1, TRAF2, EPHA1, MC2R, DSG2, PLAU, INPP5D, ADAM10, ACAD8, APP, PRND, LPL, C4B, TP63, DAPK1, PNMT, PCGF5, ABCG1, SLC24A4, CECR2, GSTM3, DNM2, MS4A4E, APOC1, IL1A, SYN3, ATF7, LRP8, RGS6, RUNX1, LRRTM3, APOE, GBP2, GRIN3A, APH1B, CD33, EXOC3L2, HLA-DRB1, BCHE, CDKN2A, EFNA5, RFC1, VLDLR, LRPAP1, SORCS1, NME8, ACE, GNA11, BACE1, APOA5, CCL2, IGF1, NQO1, CFH, MARK4, TAP2, DSC1, NEDD9, DDX39B, STH, CRP, CACNB2, ESR2, GRIN2B, SORL1, PIK3R1, NCAPD2, NTRK2, BCR, SERPINA1, PON1, MTHFR, PTK2B, CTSS, PRNP, EVA1C, SLC6A4, CBS, CCNT1, MTHFD1L, MAOA, HBG2, KIF18B, GAB2, GAPDHS, ABCA2, HFE, DPYS, PCK1, ZCWPW1, GRN, ARSB, TTR, SOD2, APOA1, NCSTN, ATXN1, SOAT1, WWC1, TP53, APOC2, AGPAT1, APOA4, PLAT, EBF3, CETP, TRPC4AP, PPARG, NR1H2, SREBF1, POMT1, MAPT, NPC2, MTR, CDK5R1, VEGFA, EPHA4, ALOX5, CYP46A1, IL18, PARP1, APBA1, PCDH11X, CALHM1, SEL1L, SIGMAR1, CASS4, ALDH18A1, CARD8, ATP6V0A4, ADAM9, DNAJC28, CYP19A1, UBE2I, AGT, HPCAL1, EIF2AK2, TFCP2, VDR, SAMSN1, PICALM, GAPDH, HLA-DRB5, TARDBP, APBB2, HTRA1, NAT2, CHRNB2, HMGCR, CAV1, MMP3, APBB1, IL10, CCDC134, VCP, CDK5, PCED1B, NPC1, ADAM12, LPAR5, TRAK2, RIN3, HMGCS2, MEFV, GLOD4, AR, PGBD1, TF, FDPS, IL1B, BDNF, NCAM2, LIPC, ANK3, GOLM1, CSK, CR1, LCK, ARL5B, LRP6, MAGI2, MYH13, OLR1, FERMT2, PPP1R3A, PON2, HSPA5, SST, TOMM40, CHRFAM7A, ZNF292, DLD, DHCR24, SORCS2, C4A

Column: 12883_2017_Article_1010.nxml--Predicted_genes
Caption: the genes of the known AD-associated dataset were selected from the literature published before 201**5**  Information about discovering AD-associated genes from published papers since 2015PAXIP1PVRL2DAB1ADNPANXA1, CDC25CAPC2APOC3NLRP3, COL4A110
Genes (6): APOC3, PAXIP1, ADNP, APC2, DAB1, NECTIN2

Column: 12883_2017_1010_MOESM4_ESM.xlsx-Sheet1-Gene
Caption: filter, we arrived at a total number of 832 AD predicted genes [Additional file **4**]  832 AD predicted genes. A total number of AD predicted genes across the whole genome in our study. (XLSX 68 kb)
Genes (831): COL3A1, FSTL3, SEMA7A, KLK3, JAG1, RELA, MYO6, PSMC6, GM2A, PRKCA, TSPY1, EPHB2, NSDHL, PDX1, ADAMTSL2, TNC, ACSL1, AGPAT2, PROX1, CDK6, CPN1, ID1, ARHGAP5, PBX1, COL11A2, JUNB, DISC1, FGF18, ARHGEF16, AZIN1, SRSF10, TMPO, ABCG4, EMP2, TPP1, HNRNPU, CREB1, TBXAS1, CLN3, CLIC4, NCK1, MET, CDA, NAMPT, XDH, SHOX, PLXNC1, CRTC1, ALDH4A1, STS, FDFT1, FGF3, PDIA2, ANGPT1, AHNAK, UBE4B, TRIM16, FURIN, HSP90B1, GPD2, CALCA, KLK13, SLIT1, PDE4C, SCP2, EBP, CYP11A1, DAO, SEC24D, VAMP3, USP1, IDS, ALDH7A1, SSTR3, RFC5, PAPSS2, GABBR2, TACC1, ATP10D, ERBB2, PNMA2, RELB, NID2, IDUA, APLP2, KISS1, ARPC5, THBS1, RBPJ, TAPBP, F7, CYBB, EDA, NPTN, CDH1, CD53, SCAMP1, PDLIM4, DDOST, MCL1, MAPK11, CSF2RB, RNF14, PDIA3, PDLIM7, RUNX2, HPD, SMARCC1, ARF4, ADAMTS3, EMP3, OPRM1, PHKG1, PDCD1, WNT11, ARTN, PAXIP1, MMP2, ADNP, PLOD3, HCK, GHRH, IGFBP5, HMGCS1, ABCC8, WSB1, HAP1, LY6D, SPHK1, ATP2B2, ITGB5, ITPR1, EHD2, TGFBI, HCLS1, SERPINE2, NR1I2, HPX, IDH1, PLEC, MAPK9, F11, YAP1, CAPNS1, PECAM1, TBXA2R, GHRHR, GLUD1, LOX, KCNJ5, GNAO1, GLB1, AMBP, EPB41L3, WFDC2, F2, MSMO1, PFN2, WNT6, HIF1A, PFN1, RABAC1, HYAL2, EPS8, TBX5, QSOX1, PLA2G5, GABARAP, ABL1, CLASP2, NNT, AKT2, ADH1B, SERPINC1, CREM, MAP2K7, DHCR7, CXCL3, LGALS3BP, ITGAV, NEU1, LOXL2, DAG1, CCR1, CYP2E1, COPB1, WARS1, CAST, YWHAZ, PUM2, MYO1E, ACTN1, KCNK3, TNFRSF10B, DOK4, ECM1, BASP1, CYP2C18, HGFAC, SRSF2, RHAG, CSTB, LAMP2, CD151, LY86, MAP4K4, TIMP1, ANXA1, EMP1, PAK4, IL3, CRX, FN1, CD93, FLNC, MAP2, NRCAM, COL18A1, ALOX5AP, GPLD1, ERBB4, FLOT2, ARVCF, CSE1L, SREBF2, LTBP4, SLC23A2, CDH2, NDEL1, ITGA6, BAZ1A, CCL20, MPDZ, CD63, TMED2, IL6ST, MUSK, B4GALT6, TAGLN2, NLRP1, GLYAT, IRF1, ITGB4, ARF5, S100A10, ART1, HABP2, PAWR, LITAF, NCAPH, DDX18, GNB2, SLC5A5, LMAN1, GPX3, NPY, LLGL1, PTGIS, AXL, LMX1B, ADAP2, HEXB, CXCL1, YTHDF3, DCBLD2, GDF5, NEUROD1, PTX3, MMUT, MKI67, SULT4A1, CCNA2, AURKA, SOCS3, SFRP1, SLC2A1, PAX3, THY1, GPAA1, EFNB2, TRIM29, SCAF11, HDAC1, CXCR4, PIGR, CELA3A, AMD1, AVP, TPBG, ITSN1, ENPP2, BMPR2, CHSY1, IFNGR1, SOX9, ALDOA, TFAP2A, GAS6, CLCN3, GPX4, NCOA1, DLX4, HLA-E, LTBP2, DUSP5, TIMP2, PLBD1, CXCL8, CD200, HNF1B, RPA1, PLAUR, ANXA4, ITGA3, RFC3, CANX, GRB2, TAX1BP3, COL13A1, SPTB, LIF, CKAP5, MINK1, ADAM15, SS18, SLC4A4, CACNA1E, FMO2, TMED5, ULK2, NIBAN1, PAM, UST, PPP2R1B, EDN2, PVR, MAPRE3, INHA, TGM2, FLNA, SOCS5, SRGN, RIPK2, RPN1, FMR1, GAD1, CRAT, ASPH, TUBA1C, FETUB, GADD45B, PLG, IER3, FYB1, VTN, PFKL, ACTN2, SLC9A3, COL1A1, MASP2, BSG, HLA-DRA, IGFBP6, GRK2, SERPINB2, PRKCE, ANXA2, TGFB1I1, SYNCRIP, RAB5C, KIF2A, MLF2, WNK1, DOCK4, MYOD1, TOP1, HNF1A, SRPX2, MSN, AMPH, BRCA1, ITGA5, HRK, SULT2B1, GLRX, AMIGO2, LCP2, SPEN, AP2M1, SRPK3, DNAJC10, SOX2, KCNMB4, FKBP8, PTPN12, INSIG1, RYBP, INSR, MPZL2, ALDH6A1, GAST, VEGFC, GGT1, MAP1A, PTPRE, AVPR2, EXT1, SERPINA3, AGL, ABAT, BCAN, APCS, FPR1, HSPB1, MYOF, HSPA14, OS9, FOS, CBX3, PTK2, ELOVL1, NPY2R, RHO, SLC39A6, ZHX2, SDC1, HIP1, AFF4, EGFR, XRCC5, GIP, SERPINA4, S100A11, CERS2, CADPS, KSR1, CD59, FTL, FLNB, GRIK5, TFPI, GSTM4, EGR2, PPP1CA, HLA-B, IFI16, PLEK, KCNJ15, STAT3, SQLE, PKLR, TRAM1, PSAP, RAB3A, CEACAM1, CCN2, SNTA1, BMP1, NFKB1, SRPX, TACR1, FGFR3, PFKP, PPIP5K2, ALDOB, NPPA, DYNC1I1, SH3GL3, PIK3CA, CTSA, SYNPO, TNK2, CLEC5A, DLGAP2, PTPRD, NCAM1, TGFBR2, MAP4K5, RIMS1, THRA, CCNB1, CYP2C9, SOX4, ATP6AP2, SETX, BCAT1, TNFRSF12A, ATF3, CACNA1B, DAB1, ATP6V0C, HDAC9, FHL1, SRPK2, FOSL1, ACHE, ALOX12B, CEBPB, STX6, SEMA3F, NEBL, KLK14, TNFAIP3, LBP, ADCY2, CALU, CSF3, MVK, LAMC2, CRYAA, SDC2, CUL4B, BHLHE40, CCND1, PRKDC, IDI1, P4HB, LAMP1, ROS1, DNAJC4, CD81, BMP7, ABCD3, GRIN1, DNAJB6, PAFAH1B1, NTRK3, PTK7, BCL3, MYO1C, SYT1, ITM2B, MVP, DUSP1, AGRN, PAX8, NCF4, MAPK8IP2, PTPN14, UBR5, GLS, TTC3, PTCRA, PDGFRB, CA12, SH3BGRL, IFIT3, EPHA2, PDE6G, KCNMA1, POLR2B, STC1, CCL13, ACADVL, MDK, SAT1, CRHR2, ARHGDIA, RPS6KA3, GLRA1, COL4A3, SFTPC, SH2B3, MMP16, NR0B2, NKX3-1, CNOT4, CYP51A1, ADRA1A, PGC, RAB1A, SEMA3C, ASS1, IGFBP3, DPEP2, CD44, MTREX, DUSP6, NECTIN1, PPIB, PCSK6, SP100, NECTIN2, MAPK14, FGFR2, SLA, SCARB2, CD86, SFTPB, CTSB, MUC1, PRKCB, WNT2, DDR1, SNX4, ASCL1, FCN1, SSR1, RND3, MAP3K7, DKK3, MRC2, GLRB, CRHR1, MXD4, CITED2, RNASET2, BMP2, UPP1, PDGFB, ENTPD1, SCAMP2, OAT, NBL1, FOSL2, SLC2A3, IGFALS, TGFB2, SPRED1, GPC1, CD164, NCOR2, LUM, PRKAR1A, CACNA1I, FBN2, VSIG4, BGN, FLII, PTPRC, GPI, FTH1, GSK3A, CTNND1, MMP14, SEC61A1, PAX5, PDCD4, SCNN1A, ENG, ETS2, DRD2, ETHE1, SKIC3, ZYX, COL4A1, ADORA1, NUP98, ADRB3, CDC25C, TSPAN5, ITSN2, EDN1, P2RX6, CCL4, CLDN1, PLA2G6, CTSL, OPCML, RIN1, NDP, SDCBP, GSTA4, RANBP2, SLC1A2, PTH1R, SHANK2, OMD, SLIT2, GRIN2D, PPP1R15A, PLD2, SORBS3, CNGB1, NRG1, SELPLG, PROP1, SPAG9, GRIN2A, APAF1, APOC3, MSH2, SET, MAGI1, GALC, GNS, CDKN1A, NR4A3, NR2E3, DAB2, ITGB3, CAV2, NFYA, SLC25A1, CARD10, IL13RA1, SERINC1, HMOX1, RANBP9, PKM, MTCL1, ADAM23, HLA-DPA1, CACNA1D, DLAT, SEC23A, NDRG2, TRIM2, IL10RA, MNDA, EFNB1, SHC1, NUMB, SUCLA2, AGFG1, TBL1XR1, BCAP31, PTGES, MPZL1, ALCAM, RPS6KA5, BTBD2, ATP2B1, PXN, ARIH1, ATP6V0D1, PLD3, HNF4A, STAB1, SDHD, PRL, COL4A2, PPP1R1A, ADM, GFRA4, CYP2A6, NRXN1, LDLRAD4, APC2, IGF2, CD9, LAIR1, MYH9, NRL, GLP1R, SERPINH1, TGOLN2, EIF4E, LAMB3, SNAP23, NUCB1, FCGR2C, TAB2, FST, ADCY1, CD163, ACVR1B, TOPBP1, GLI3, TSPO, WDTC1, CLDN9, NNMT, NLRP3, TYROBP, S100A8, LILRB2, TRPS1, ITGA2, EPHB4, DUSP9, EFEMP2, IGFBP2, MDM2, USP8, CHST3, JAK2, CYP2D6, RNF13, ENPP1, SMAD2, ACTN4, CAVIN1, EMX1, NRP1, CCKBR, FGB, HRG, FCN2, KLF4, RGL1, CYP3A4, PTPN6, CLTB, WAS, ELF3, CDYL, IQGAP1, EGFL7, MXRA8, ACLY, CLIC1, FGF5, HSPA6, IGF2R, KCNJ2, PHLDA1, LY96, TMC6, FLRT3, SLC7A11, PDIA6, APLP1, GJA1, RRAS, BUB3, SKP2, LCP1, RARG, GNG4, ERBB3, RNPEP, CSF1R, CD46, PTHLH, SDC4, SMARCA5, AGXT, PODXL, HDAC5, CX3CR1
